Gene lists read by software from the paper's tables and supplementary files (Rummagene). Names were converted to human gene symbols, whatever the organism studied; row order is not kept.

Genes (246): ACSF2, ADAMTS1, ADAMTSL5, ALOX5AP, ALPP, ANK2, APC, APOL3, ARHGAP30, ARHGEF10L, ARHGEF17, ARHGEF4, ARID1A, ATP10D, BBOF1, BDKRB2, BMF, BRCA1, BRCC3, BRD4, BRSK1, C5AR1, CARHSP1, CAVIN4, CCDC102A, CCDC69, CD4, CDC50B, CDK1, CDK15, CDK9, CDSN, CENPP, CFB, CHAC1, CHAD, CHN2, CLIC5, CNTNAP3B, COMTD1, CRACR2B, CSF1, CSRNP3, CSRP2, CYP27C1, DCLK1, DCP1B, DENND5B, DENND6B, DMBX1, DYNC1I1, EDAR, EDIL3, EFEMP2, ELOVL3, ENOX1, EOMES, EPN3, ERBB3, EVC2, EXPH5, EZH1, F5, FAM13A, FANK1, FBXO2, FERMT2, FLI1, FLRT3, FMNL1, FOXN3, FRMD5, FYN, FZD2, FZD5, GAB2, GABRA2, GFPT2, GLIS2, GLS2, GMPR, GOLGA7B, GPD1L, GPNMB, GPR176, GPR68, GRB14, H2BC21, HDAC2, HDAC5, HPSE, HS3ST2, IFNE, IGFBP3, IL13RA2, INKA1, INTS2, IQANK1, IQGAP2, ISLR, ITGBL1, ITPRIP, IZUMO4, KANK4, KIF17, KLC3, KLF15, KLHL24, KLK8, KLRG1, KMO, KPRP, KRTAP2-3, L3MBTL1, LAMA2, LATS1, LATS2, LCE1E, LCN2, LRRN2, LZTS3, MARVELD2, MCF2L2, MCM2, MCMDC2, MEFV, MGP, MICAL1, MMP1, MOB1A, MOB1B, MRC2, MYC, MYLIP, MYOM3, NAALADL2, NALF2, NAV3, NCF2, NF2, NOCT, NOD2, NOTCH3, NRCAM, NXF3, NYNRIN, OLR1, ORC1, P2RX4, PAPLN, PCDHB10, PDCD1LG2, PECAM1, PER3, PFKFB4, PGLYRP3, PID1, PLA2G4F, PLEKHA4, PMAIP1, PODXL2, POFUT3, POLR2A, POLR2B, PPM1L, PRIMA1, PRR16, PRRT2, PTGER1, PTGER2, PTGER3, PTGER4, PTPN13, RAB31, RAB43, RAD21, RAP1GAP, RASA4, RCSD1, REEP1, RHOA, RIN1, RIPOR2, RNF43, ROBO2, RPA1, RPA2, RPA3, S100A12, SAV1, SAXO2, SCG5, SCRIB, SEMA3A, SEMA7A, SERPINA1, SERPINB13, SERPINB3, SETD5, SGK1, SGK2, SGK3, SLC19A1, SLC2A6, SLC7A8, SMARCA2, SMARCA4, SNED1, SOCS2, SORCS3, SORT1, SPINK5, SPRY1, SRGAP3, ST6GALNAC5, STAT5A, SULT1A1, SULT1B1, SYT12, TAGLN, TCF7L1, TCN1, TET1, TET2, TET3, TMC4, TMCC3, TMEM117, TMEM44, TMEM45A, TMT1A, TMT1B, TRAM2, TRPM6, TSEN2, TSPAN5, TSSK3, TTLL7, UGT1A3, WNT10B, WTIP, WWTR1, YAP1, ZMYND15, ZNF425, ZNF658
Column: 41418_2026_1694_MOESM3_ESM.xlsx-sgRNA_oligos-gene_Symbol

Genes (248): ACSF2, ADAMTS1, ADAMTSL5, ALOX5AP, ALPP, ANK2, APC, APOL3, ARHGAP30, ARHGEF10L, ARHGEF17, ARHGEF4, ARID1A, ATP10D, BBOF1, BDKRB2, BMF, BRCA1, BRCC3, BRD4, BRSK1, C5AR1, CARHSP1, CAVIN4, CCDC102A, CCDC69, CCN3, CD4, CDC50B, CDK1, CDK15, CDK9, CDSN, CENPP, CFB, CHAC1, CHAD, CHN2, CLIC5, CNTNAP3B, COMTD1, CRACR2B, CSF1, CSRNP3, CSRP2, CYP27C1, DCLK1, DCP1B, DENND5B, DENND6B, DMBX1, DYNC1I1, EDAR, EDIL3, EFEMP2, ELOVL3, ENOX1, EOMES, EPN3, ERBB3, EVC2, EXPH5, EZH1, F5, FAM13A, FANK1, FBXO2, FERMT2, FLI1, FLRT3, FMNL1, FOXN3, FRMD5, FYN, FZD2, FZD5, GAB2, GABRA2, GFPT2, GLIS2, GLS2, GMPR, GOLGA7B, GPD1L, GPNMB, GPR176, GPR68, GRB14, H2BC21, HDAC2, HDAC5, HPSE, HS3ST2, IFNE, IGFBP3, IL13RA2, INKA1, INTS2, IQANK1, IQGAP2, ISLR, ITGBL1, ITPRIP, IZUMO4, KANK4, KIF17, KLC3, KLF15, KLHL24, KLK8, KLRG1, KMO, KPRP, KRTAP2-3, L3MBTL1, LAMA2, LATS1, LATS2, LCE1E, LCN2, LRRN2, LZTS3, MARVELD2, MCF2L2, MCM2, MCMDC2, MEFV, MGP, MICAL1, MMP1, MOB1A, MOB1B, MRC2, MYC, MYLIP, MYOM3, NAALADL2, NALF2, NAV3, NCF2, NF2, NOCT, NOD2, NOTCH3, NPY4R, NRCAM, NXF3, NYNRIN, OLR1, ORC1, P2RX4, PAPLN, PCDHB10, PDCD1LG2, PECAM1, PER3, PFKFB4, PGLYRP3, PID1, PLA2G4F, PLEKHA4, PMAIP1, PODXL2, POFUT3, POLR2A, POLR2B, PPM1L, PRIMA1, PRR16, PRRT2, PTGER1, PTGER2, PTGER3, PTGER4, PTPN13, RAB31, RAB43, RAD21, RAP1GAP, RASA4, RCSD1, REEP1, RHOA, RIN1, RIPOR2, RNF43, ROBO2, RPA1, RPA2, RPA3, S100A12, SAV1, SAXO2, SCG5, SCRIB, SEMA3A, SEMA7A, SERPINA1, SERPINB13, SERPINB3, SETD5, SGK1, SGK2, SGK3, SLC19A1, SLC2A6, SLC7A8, SMARCA2, SMARCA4, SNED1, SOCS2, SORCS3, SORT1, SPINK5, SPRY1, SRGAP3, ST6GALNAC5, STAT5A, SULT1A1, SULT1B1, SYT12, TAGLN, TCF7L1, TCN1, TET1, TET2, TET3, TMC4, TMCC3, TMEM117, TMEM44, TMEM45A, TMT1A, TMT1B, TRAM2, TRPM6, TSEN2, TSPAN5, TSSK3, TTLL7, UGT1A3, WNT10B, WTIP, WWTR1, YAP1, ZMYND15, ZNF425, ZNF658
Column: 41418_2026_1694_MOESM3_ESM.xlsx-MB_231_2D_sgRNA-yes; 41418_2026_1694_MOESM3_ESM.xlsx-SUM_159_2D_sgRNA-Gene; 41418_2026_1694_MOESM3_ESM.xlsx-MCF10_DCIS_2D_sgRNA-Gene; 41418_2026_1694_MOESM3_ESM.xlsx-MB_231_3D_sgRNA-Gene; 41418_2026_1694_MOESM3_ESM.xlsx-SUM_159_3D_sgRNA-Gene; and 7 more

Genes (15): BRCA1, CNTNAP3B, DCLK1, FERMT2, FMNL1, IL13RA2, MICAL1, NAV3, PID1, PODXL2, SETD5, STAT5A, TCF7L1, TRAM2, TSEN2
Column: 41418_2026_1694_MOESM4_ESM.xlsx-hit_list-Unnamed_1

Genes (18): ARHGAP30, BDKRB2, C5AR1, CD4, DCP1B, F5, KLRG1, KPRP, LCE1E, LRRN2, MEFV, MGP, NCF2, NYNRIN, PGLYRP3, RCSD1, S100A12, SERPINB13
Column: 41418_2026_1694_MOESM4_ESM.xlsx-hit_list-Unnamed_2

Genes (10): BMF, BRCA1, EPN3, FERMT2, GAB2, H2BC21, IFNE, INTS2, MCMDC2, TSEN2
Column: 41418_2026_1694_MOESM4_ESM.xlsx-hit_list-Unnamed_3

Genes (7): BRCA1, FERMT2, FMNL1, H2BC21, RASA4, TMCC3, TSEN2
Column: 41418_2026_1694_MOESM4_ESM.xlsx-hit_list-Unnamed_4

Genes (29): ARHGAP30, BDKRB2, C5AR1, CD4, CNTNAP3B, DCLK1, DCP1B, F5, IL13RA2, KLRG1, KPRP, LCE1E, LRRN2, MEFV, MGP, MICAL1, NAV3, NCF2, NYNRIN, PGLYRP3, PID1, PODXL2, RCSD1, S100A12, SERPINB13, SETD5, STAT5A, TCF7L1, TRAM2
Column: 41418_2026_1694_MOESM4_ESM.xlsx-hit_list-Unnamed_6

Genes (6): BMF, EPN3, GAB2, IFNE, INTS2, MCMDC2
Column: 41418_2026_1694_MOESM4_ESM.xlsx-hit_list-Unnamed_7

Genes (103): ALOX5AP, ALPP, APOL3, ARHGEF17, BRD4, CDC50B, CHAC1, CHAD, CLIC5, CSF1, CYP27C1, DCLK1, DMBX1, EOMES, EXPH5, EZH1, F5, FAM13A, FERMT2, FLI1, FLRT3, FOXN3, FRMD5, FZD2, FZD5, GABRA2, GFPT2, GMPR, GPD1L, GPR176, H2BC21, HDAC2, HPSE, IFNE, IGFBP3, IL13RA2, INKA1, INTS2, ISLR, IZUMO4, KLC3, KLHL24, KLK8, KLRG1, KPRP, LCE1E, LCN2, MCM2, MEFV, MMP1, MYC, MYLIP, MYOM3, NALF2, NAV3, NCF2, NOCT, NRCAM, NXF3, NYNRIN, P2RX4, PCDHB10, PDCD1LG2, PFKFB4, PGLYRP3, PID1, PLA2G4F, PMAIP1, POLR2A, PPM1L, PRR16, PTGER1, PTGER2, PTGER4, RAD21, RASA4, RCSD1, RIPOR2, ROBO2, RPA1, S100A12, SEMA7A, SERPINA1, SERPINB13, SETD5, SLC19A1, SNED1, SOCS2, SORCS3, SORT1, SPINK5, SPRY1, STAT5A, SULT1B1, TCF7L1, TET1, TMEM45A, TMT1A, TRPM6, TSEN2, TSPAN5, UGT1A3, ZNF425
Column: 41418_2026_1694_MOESM4_ESM.xlsx-total_counts_sgRNA_pool_1-gene; 41418_2026_1694_MOESM4_ESM.xlsx-GSEA_pool_1-gene_symbol

Genes (105): ACSF2, ADAMTSL5, ANK2, ARHGAP30, ARHGEF10L, ARHGEF4, ATP10D, BBOF1, BMF, BRCA1, BRCC3, BRD4, C5AR1, CARHSP1, CAVIN4, CCDC102A, CCDC69, CCN3, CDK15, CDSN, CENPP, CFB, CHN2, CNTNAP3B, COMTD1, CRACR2B, CSRNP3, CSRP2, DCP1B, DENND5B, DENND6B, DYNC1I1, EDAR, EFEMP2, ELOVL3, ENOX1, EVC2, FBXO2, FYN, GAB2, GLIS2, GLS2, GOLGA7B, GPNMB, GPR68, GRB14, HDAC5, HS3ST2, IQGAP2, KANK4, KMO, L3MBTL1, LAMA2, LRRN2, MARVELD2, MCF2L2, MCM2, MCMDC2, MGP, MICAL1, MRC2, MYC, NAALADL2, NOD2, NOTCH3, NPY4R, OLR1, PAPLN, PER3, PLEKHA4, POFUT3, POLR2A, PRIMA1, PRRT2, PTGER3, PTPN13, RAB31, RAB43, RAD21, REEP1, RIN1, RNF43, RPA1, SAXO2, SEMA3A, SGK1, SGK2, SGK3, SLC2A6, SLC7A8, SRGAP3, ST6GALNAC5, SULT1A1, SYT12, TAGLN, TET2, TET3, TMC4, TMCC3, TMEM117, TMEM44, TMT1B, TTLL7, WNT10B, ZNF658
Column: 41418_2026_1694_MOESM4_ESM.xlsx-total_counts_sgRNA_pool_2-gene

Genes (32): ADAMTS1, BDKRB2, BRD4, BRSK1, CD4, EDIL3, EPN3, ERBB3, FANK1, FMNL1, IQANK1, ITGBL1, ITPRIP, KIF17, KLF15, KRTAP2-3, LZTS3, MCM2, MYC, PECAM1, PODXL2, POLR2A, RAD21, RAP1GAP, RPA1, SCG5, SERPINB3, TCN1, TRAM2, TSSK3, WTIP, ZMYND15
Column: 41418_2026_1694_MOESM4_ESM.xlsx-total_counts_sgRNA_pool_3-gene

Genes (120): ACSF2, ADAMTSL5, ANK2, APC, ARHGAP30, ARHGEF10L, ARHGEF4, ARID1A, ATP10D, BBOF1, BMF, BRCA1, BRCC3, BRD4, C5AR1, CARHSP1, CAVIN4, CCDC102A, CCDC69, CCN3, CDK15, CDK9, CDSN, CENPP, CFB, CHN2, CNTNAP3B, COMTD1, CRACR2B, CSRNP3, CSRP2, DCP1B, DENND5B, DENND6B, DYNC1I1, EDAR, EFEMP2, ELOVL3, ENOX1, EVC2, FBXO2, FYN, GAB2, GLIS2, GLS2, GOLGA7B, GPNMB, GPR68, GRB14, HDAC5, HS3ST2, IQGAP2, KANK4, KMO, L3MBTL1, LAMA2, LATS1, LATS2, LRRN2, MARVELD2, MCF2L2, MCM2, MCMDC2, MGP, MICAL1, MOB1A, MOB1B, MRC2, MYC, NAALADL2, NF2, NOD2, NOTCH3, NPY4R, OLR1, PAPLN, PER3, PLEKHA4, POFUT3, POLR2A, PRIMA1, PRRT2, PTGER3, PTPN13, RAB31, RAB43, RAD21, REEP1, RHOA, RIN1, RNF43, RPA1, RPA2, SAV1, SAXO2, SCRIB, SEMA3A, SGK1, SGK2, SGK3, SLC2A6, SLC7A8, SMARCA4, SRGAP3, ST6GALNAC5, SULT1A1, SYT12, TAGLN, TET2, TET3, TMC4, TMCC3, TMEM117, TMEM44, TMT1B, TTLL7, WNT10B, WWTR1, YAP1, ZNF658
Column: 41418_2026_1694_MOESM4_ESM.xlsx-GSEA_pool_2-gene_symbol

Genes (43): ADAMTS1, APC, ARID1A, BDKRB2, BRD4, BRSK1, CD4, CDK9, EDIL3, EPN3, ERBB3, FANK1, FMNL1, IQANK1, ITGBL1, ITPRIP, KIF17, KLF15, KRTAP2-3, LATS1, LATS2, LZTS3, MCM2, MOB1A, MOB1B, MYC, NF2, PECAM1, PODXL2, POLR2A, RAD21, RAP1GAP, RPA1, SAV1, SCG5, SCRIB, SERPINB3, SMARCA2, TCN1, TRAM2, TSSK3, WTIP, ZMYND15
Column: 41418_2026_1694_MOESM4_ESM.xlsx-GSEA_pool_3-gene_symbol

Genes (100): ADSL, AMOTL2, AP2M1, AP2S1, ARHGEF12, ATIC, ATRN, BCAR1, BCS1L, BTBD3, CCNC, CDC42, CDH2, CFL1, CHMP4B, COA5, COX5B, COX7B, CRK, CRKL, CTPS1, CYRIB, DHFR, DHODH, DLG5, DOCK7, DTYMK, ELMO2, FARS2, GART, GMPS, HARS2, HSD17B10, ILK, IQGAP1, ITGAV, ITGB3, ITGB5, JUN, KCTD5, KIRREL1, LARS2, LATS2, LHFPL2, LMNA, LPAR1, MAP4K4, MARK3, MED12, MED24, MGRN1, MRPL21, MRPL3, MRPS14, MRPS24, MRPS6, MTHFD1, MYBL2, NCKAP1, NF2, NMT1, PAICS, PDCD10, PDCL, PFAS, PICALM, PKN2, PPAT, PTK2, PXN, QRSL1, RAC1, RAPGEF1, RAPGEF2, RARS2, RIC8A, RNF146, RSU1, SDHB, SRF, STX4, SUPT20H, TADA1, TADA2B, TAF5L, TAF6L, TAOK1, TLN1, TP53BP2, TRIO, TRPM7, TULP4, UMPS, UQCR10, UQCRB, UQCRC2, UQCRFS1, VARS2, VCL, WWTR1
Column: 41418_2026_1694_MOESM5_ESM.xlsx-FERMT2_Top_100_Codependencies-Gene_Compound

Genes (100): ACTR3, ADSL, AJUBA, AKAP13, AMOTL2, ARPC2, ATP1B3, BCAR1, BCS1L, CDH2, COA5, COQ4, COX10, COX16, COX5B, COX6C, COX7B, CRK, CRKL, DHODH, DLG5, DOCK5, ELMO2, EP300, EPHA2, FARS2, FASTKD5, FERMT2, FGFR1OP2, FHL2, FOSL1, FPGS, FRYL, GMPS, ILK, ITGAV, ITGB5, JUN, KCTD9, KEAP1, KIRREL1, LATS2, MAP4K4, MARK3, MOB4, MRPL3, MRPL47, MRPS16, MRPS24, MRPS33, MTHFD1, MYBL2, NAMPT, NCKAP1, NF2, NMNAT1, NMT1, NRP1, PAICS, PAK4, PDCD10, PFAS, PHACTR4, PKN2, PLXNA1, PPP2R1A, PSMB7, PTK2, PTPN1, PTPN14, RAC1, RAP2B, RAPGEF1, RAPH1, RNF146, RSU1, SDHA, SDHB, SDHC, SDHD, SMARCD1, SPTSSA, SUPT20H, SUPT7L, TADA1, TADA2B, TAF5L, TAOK1, TEAD1, TIPARP, TLN1, TP53BP2, TRIO, TULP4, UQCRB, UQCRC1, UQCRC2, UQCRFS1, VCL, ZFP36L1
Column: 41418_2026_1694_MOESM5_ESM.xlsx-WWTR1_s_Top_100_Codependencies-Gene

Genes (100): ADSL, AJUBA, AK2, ALAD, AMOTL2, ARHGAP29, ARHGEF7, ATIC, ATP1B3, BCAR1, CBFB, CD96, CEP126, CNOT12, CRK, CRKL, CTNNB1, CYFIP1, DHODH, DLG5, DLST, DOCK5, EDC4, EGFR, EIF5A, EP300, EPHA2, ERRFI1, FBXO5, FPGS, GART, GCLC, GFER, GRB2, GSS, H2AZ1, ILK, ITGAV, ITGB1, ITPK1, KEAP1, KLF5, LATS2, LDB1, LDLRAP1, LIPT1, MARK2, MBNL1, MICOS10, MOB4, MTHFD1, MTMR3, NCKAP1, NCOA6, NF2, NMNAT1, PAICS, PAK2, PARD6B, PARVA, PAWR, PDCD10, PDCD6IP, PKN2, PPP1R12A, PPP1R2, PRAG1, PSMA6, PTK2, PXN, RAC1, RAPGEF1, RBSN, RNASEH2B, RNF146, RPIA, RPL36A, RSU1, SDHA, SDHB, SDHC, SLMAP, SRP68, TEAD1, TEAD3, TLN1, TM2D1, TM2D2, TMED2, TMEM161B, TMX2, TNKS2, TOP2A, TP53BP2, TPT1, TRIO, UBE2H, VCL, WDR20, WWC1
Column: 41418_2026_1694_MOESM5_ESM.xlsx-YAP1_s_Top_100_Codependencies-Gene

Genes (35): ACTR3, AKAP13, ARPC2, COQ4, COX10, COX16, COX6C, FASTKD5, FERMT2, FGFR1OP2, FHL2, FOSL1, FRYL, KCTD9, MRPL47, MRPS16, MRPS33, NAMPT, NRP1, PAK4, PHACTR4, PLXNA1, PPP2R1A, PSMB7, PTPN1, PTPN14, RAP2B, RAPH1, SDHD, SMARCD1, SPTSSA, SUPT7L, TIPARP, UQCRC1, ZFP36L1
Column: 41418_2026_1694_MOESM5_ESM.xlsx-Venn_diagram_codependencies-Unnamed_0

Genes (12): AJUBA, ATP1B3, DOCK5, EP300, EPHA2, FPGS, KEAP1, MOB4, NMNAT1, SDHA, SDHC, TEAD1
Column: 41418_2026_1694_MOESM5_ESM.xlsx-Venn_diagram_codependencies-Unnamed_1

Genes (59): AK2, ALAD, ARHGAP29, ARHGEF7, CBFB, CD96, CEP126, CNOT12, CTNNB1, CYFIP1, DLST, EDC4, EGFR, EIF5A, ERRFI1, FBXO5, GCLC, GFER, GRB2, GSS, H2AZ1, ITGB1, ITPK1, KLF5, LDB1, LDLRAP1, LIPT1, MARK2, MBNL1, MICOS10, MTMR3, NCOA6, PAK2, PARD6B, PARVA, PAWR, PDCD6IP, PPP1R12A, PPP1R2, PRAG1, PSMA6, RBSN, RNASEH2B, RPIA, RPL36A, SLMAP, SRP68, TEAD3, TM2D1, TM2D2, TMED2, TMEM161B, TMX2, TNKS2, TOP2A, TPT1, UBE2H, WDR20, WWC1
Column: 41418_2026_1694_MOESM5_ESM.xlsx-Venn_diagram_codependencies-Unnamed_2

Genes (27): BCS1L, CDH2, COA5, COX5B, COX7B, ELMO2, FARS2, GMPS, ITGB5, JUN, KIRREL1, MAP4K4, MARK3, MRPL3, MRPS24, MYBL2, NMT1, PFAS, SUPT20H, TADA1, TADA2B, TAF5L, TAOK1, TULP4, UQCRB, UQCRC2, UQCRFS1
Column: 41418_2026_1694_MOESM5_ESM.xlsx-Venn_diagram_codependencies-Unnamed_3

Genes (26): ADSL, AMOTL2, BCAR1, CRK, CRKL, DHODH, DLG5, ILK, ITGAV, LATS2, MTHFD1, NCKAP1, NF2, PAICS, PDCD10, PKN2, PTK2, RAC1, RAPGEF1, RNF146, RSU1, SDHB, TLN1, TP53BP2, TRIO, VCL
Column: 41418_2026_1694_MOESM5_ESM.xlsx-Venn_diagram_codependencies-Unnamed_4

Genes (44): AP2M1, AP2S1, ARHGEF12, ATRN, BTBD3, CCNC, CDC42, CFL1, CHMP4B, CTPS1, CYRIB, DHFR, DOCK7, DTYMK, HARS2, HSD17B10, IQGAP1, ITGB3, KCTD5, LARS2, LHFPL2, LMNA, LPAR1, MED12, MED24, MGRN1, MRPL21, MRPS14, MRPS6, PDCL, PICALM, PPAT, QRSL1, RAPGEF2, RARS2, RIC8A, SRF, STX4, TAF6L, TRPM7, UMPS, UQCR10, VARS2, WWTR1
Column: 41418_2026_1694_MOESM5_ESM.xlsx-Venn_diagram_codependencies-Unnamed_6

Genes (127): ABCB10, ACTR1A, ADSL, AGAP5, AHCY, ALG1, AQR, ATP1B3, ATP6AP2, BCAR1, BCAS2, BRCA2, C1D, CCND2, CDC42, CENATAC, CFL1, CHMP4B, CIAPIN1, COX7C, CRKL, CTNNB1, CTPS1, CTU1, CUL2, CYC1, CYCS, DCAF15, DDX51, DHODH, DNM1, DNM2, DTYMK, DYNC1I2, EFTUD2, ELMO2, ESPL1, EXT1, FDPS, FDXR, FERMT2, GJA3, GMPS, GOLGA6A, INTS11, IPPK, IRF4, IRS2, ITGAV, ITGB5, JUN, KLF5, LAMTOR2, LDB1, MAT2A, MED1, MED12, MED18, MED19, MED22, MED23, MGAT1, MMS19, MYB, MYBL2, NAT10, NCAPH2, NDOR1, NHLRC2, NMT1, NOC2L, NOP56, PET117, PGAM1, POLR1H, PPP1R7, PPP1R8, PPP2R1A, PRPF19, PTK2, PTPMT1, PTPN23, RAB10, RAB6A, RABIF, RAC1, RBMX, RCOR1, RHPN1, RPL36A, RPL39, RSAD1, RSRC2, RTCB, SAP130, SDHB, SDHD, SIN3A, SKA3, SLC25A10, SNAP23, SNUPN, STT3B, STX4, SUPT6H, TBL3, TERF2, TFRC, THOC2, TLN1, TRAPPC1, TRPM7, TXNRD1, TYMS, UBIAD1, UFM1, UMPS, UPF1, UTP4, VIRMA, VRK1, WNK1, WWTR1, XPO1, YRDC, ZNF217, ZNF559
Column: 41418_2026_1694_MOESM5_ESM.xlsx-matrix_depmap_essentiality-Unnamed_0

Genes (51): AGFG2, AMOTL2, ANKRD1, ASAP1, AXL, BICC1, BIRC5, CAVIN2, CENPF, COL4A3, CRIM1, DAB2, DDAH1, DLC1, DUSP1, DUT, ECT2, EMP2, ETV5, FGF2, FLNA, FSCN1, FSTL1, GAS6, GGH, GLS, HEXB, HMMR, ITGB2, ITGB5, LHFPL6, MARCKS, MDFIC, NDRG1, PDLIM2, PHGDH, PMP22, SCHIP1, SERPINE1, SGK1, SH2D4A, SHCBP1, SLIT2, STMN1, TGM2, THBS1, TK1, TNNT2, TNS1, TOP2A, TSPAN3
Column: 41418_2026_1694_MOESM5_ESM.xlsx-matrix_Zscore_expression_YTsig-Unnamed_0

Genes (80): ALOX5AP, ALPP, APOL3, ARHGEF17, CDC50B, CHAC1, CHAD, CLIC5, CSF1, CYP27C1, DMBX1, EOMES, EXPH5, EZH1, F5, FERMT2, FLRT3, FOXN3, FRMD5, FZD2, FZD5, GABRA2, GMPR, GPD1L, H2BC21, HDAC2, HPSE, IL13RA2, INKA1, INTS2, ISLR, IZUMO4, KLHL24, KLK8, KLRG1, KPRP, LCE1F, LCN2, MEFV, MYLIP, MYOM3, NALF2, NAV3, NCF2, NRCAM, NYNRIN, P2RX4, PCDHB10, PDCD1LG2, PFKFB4, PGLYRP3, PID1, PLA2G4F, PMAIP1, PPM1L, PRR16, PTGER2, RCSD1, RIPOR2, ROBO2, SEMA7A, SERPINA1, SERPINB13, SETD5, SLC19A1, SNED1, SOCS2, SORCS3, SORT1, SPINK5, SPRY1, STAT5A, SULT1B1, TCF7L1, TET1, TMEM45A, TRPM6, TSEN2, TSPAN5, TSSK3
Column: 41418_2026_1694_MOESM6_ESM.xlsx-siRNA_screen-GeneSymbol

Genes (93): ALOX5AP, ALPP, APOL3, ARHGEF17, CDC50B, CHAC1, CHAD, CLIC5, CSF1, CYP27C1, DCLK1, DMBX1, EOMES, EXPH5, EZH1, F5, FAM13A, FERMT2, FLI1, FLRT3, FOXN3, FRMD5, FZD2, FZD5, GABRA2, GFPT2, GMPR, GPD1L, GPR176, H2BC21, HDAC2, HPSE, IFNE, IGFBP3, IL13RA2, INKA1, INTS2, ISLR, IZUMO4, KLC3, KLHL24, KLK8, KLRG1, KPRP, LCE1E, LCN2, MEFV, MYLIP, MYOM3, NALF2, NCF2, NOCT, NRCAM, NXF3, NYNRIN, P2RX4, PCDHB10, PDCD1LG2, PFKFB4, PGLYRP3, PLA2G4F, PMAIP1, PPM1L, PRR16, PTGER1, PTGER2, PTGER4, RASA4, RCSD1, RIPOR2, ROBO2, S100A12, SEMA7A, SERPINA1, SERPINB13, SETD5, SLC19A1, SNED1, SOCS2, SORCS3, SORT1, SPINK5, SPRY1, STAT5A, SULT1B1, TET1, TMEM45A, TMT1A, TRPM6, TSEN2, TSPAN5, UGT1A3, ZNF425
Column: 41418_2026_1694_MOESM8_ESM.xlsx-Raw_reads_RPM_Figure2b-c-gene

Paper: PMC13545242
